Paper: PMC12396331
Gene lists read by software from the paper's tables and supplementary files (Rummagene). Names were converted to human gene symbols, whatever the organism studied; row order is not kept.

Column: sciadv.adv0381_sm.pdf-7--_4
Genes (5): MAEA, MRE11, DNA2, EXO1, BRCA2
